Gene lists read by software from the paper's tables and supplementary files (Rummagene). Names were converted to human gene symbols, whatever the organism studied; row order is not kept.

Genes (1065): EVC2, AKAP6, ABI1, IQGAP1, CACNA2D3, AMPH, GSN, WFS1, ZNF30, CD46, ZRANB2, ST8SIA5, PDGFD, MAML3, PDE3A, MPIG6B, SULF2, NAGK, LRIG3, SLC5A10, ATAT1, BAZ2B, APP, ZNF334, COMMD1, RBM48, SGCZ, SERPINB6, BAG6, SLAMF6, MAGI1, AKR1A1, RNASEH2C, TMEM70, MARK4, CRHR1, SAMD15, CDON, ADAMTS3, OR6N1, GARIN5A, KIF21A, EVC, ZDHHC14, GLDN, PXDNL, PEX5L, REL, WWOX, ALS2CL, COX15, PIWIL3, FAM222B, UBE2D4, MKLN1, PDE1C, PPP1R9A, SPHK2, LONRF2, SEPTIN9, GCLM, UBE2E1, MAGEF1, KCNQ2, C12orf56, DDX54, SAMSN1, FAM186A, GIPC3, MTARC2, KLK8, NAGPA, BMPR1B, MAP3K4, GABPB1, THRA, PYGL, ANLN, PRRC2A, PTCHD4, CDC42BPG, TMEM240, DNAAF1, PTPN13, SINHCAF, RORA, NHSL1, PADI4, ARSB, XKR9, TFEB, CARMIL3, ARMC9, TRERF1, PRRG2, CDH13, MDGA2, TAFA2, MEIOC, CCDC80, AHI1, SLFN14, MARCHF8, COL13A1, NFATC2, TNFRSF9, PSG9, RASGEF1A, MMP19, SUN1, NACA, ACSS3, RIOK2, CDH6, SAMD12, WDR90, DYNLT2B, ERCC1, NLGN1, CRISPLD2, GOLT1B, GPM6A, OPLAH, STK10, DEK, GUCY1B1, SRC, BTBD8, MUC22, TDRD1, SPRR3, CD34, NUP42, RNF213, CNTN5, C2, GNG2, PLXNC1, CYP2U1, ALDH3A2, NCKAP5, NALCN, SIRPB2, LRTM3, PPEF2, ST20-MTHFS, NEURL4, SLC39A4, FA2H, TRAF3, RIPOR3, ALDH8A1, SUFU, GPANK1, ADAMTSL1, KCNIP4, PRIM1, AP2A1, SLC45A3, SNX29, HLA-DQA1, GRID1, BCAR3, ARAP3, METTL5, CDK11B, HROB, OR2H2, SOD2, NAT8, ALMS1, ATP6V0D2, SLC24A3, MTHFS, CAPZA1, NUP93, SMOX, MTARC1, EFCAB6, CDK19, DRD1, CMSS1, OPRM1, SBF2, CERT1, TSGA10IP, HDDC2, TSC2, FYB2, EPPK1, CPLX4, GOLGA3, ADGRF5, CNPY1, RBMS3, OPTN, TRPM4, PML, ZSCAN25, RICTOR, MEA1, DYSF, NKTR, ERN1, TRAM2, GLB1, KCP, HLA-DPB1, UBE2G2, CYP2R1, LAMA1, DNAH14, NAPSA, RNF138, POLG, ARFGEF2, CSTA, RUFY1, KLHL24, TOR1AIP2, STAG1, PLB1, PKD1L2, IMMP2L, MDM2, GFRAL, FAM217A, ARHGAP44, CHMP7, SCHIP1, KCNK1, FANCF, CABLES1, DNAJC17, SYT9, COL8A1, CLEC6A, GPR15LG, GATAD1, MYRF, ESRRG, POC5, FRMD3, CYRIB, CNTN4, ITPR2, ASAP3, SELENOO, NRM, PRICKLE2, LRRC27, GCNT4, URGCP, GARIN3, PREX1, CDK11A, POLD1, PRKAR1B, CLEC16A, CTTNBP2, ZNF655, TBX5, AKAP7, MTG1, FAM193B, NRG3, NKAIN2, SLC15A2, SYT1, SLC39A7, MAML2, LDB3, PADI3, ETV6, TBC1D23, VLDLR, LSM6, MACROD2, PBX1, UQCRC2, RNF157, ERICH1, CAST, GPRC6A, USP47, GPR158, ARHGEF37, SLC30A8, PCNX2, RPAP1, CTNNA3, CYFIP1, CSMD2, PPP1R13L, OR5V1, DNAH8, ARHGAP24, ABR, SENP1, LYLDT1, KDM4A, VPS8, CUBN, NRG2, PLEKHF1, ZNHIT3, NAV2, MIS18BP1, PTPRM, QSOX2, MMP9, EAF2, TJP2, PPP1R18, USH2A, CRACD, VWC2, MICU2, SPATA13, PTGER3, CA10, RPL27A, JADE1, NAALAD2, ADH4, CNPPD1, OPCML, UBOX5, DNMT3L, CDH23, CNIH3, HS3ST3A1, RGL1, SCNN1A, ERC2, OR2Y1, TRIM9, VPS35L, PRRX2, KY, COL11A1, CHST9, CCBE1, FAM13A, TPCN1, PCNX3, RASAL1, BCAS1, NEO1, ITPRID1, RAB8B, CEP135, TAFA5, PIBF1, PLA2G4F, BBS9, CACNA1C, CFTR, ENDOD1, ZSCAN31, MYCBPAP, HLA-DQA2, TSBP1, NDUFV3, PRKG2, FOXP4, TUBB, SCN10A, GPHN, KIF26B, ATP5MG, SEC14L4, RITA1, MBOAT1, GLI2, HSPG2, GGNBP2, CRYBG2, KDM3B, ITIH2, LGR6, FILIP1L, PCDH15, OR10AD1, LRRC4C, SFRP2, SLCO1C1, BNC1, LRP2, GOLGB1, SKIC3, ZNF7, SPNS1, SSC5D, USP8, BCAS3, ZBED6, PGAP1, GRAP2, CDH12, MAGI2, DNAJC13, CCND3, CTIF, PSORS1C2, LPAR1, FLOT1, ACBD6, NRG1, ZNF283, CHODL, XYLB, HSP90AA1, HLA-DPA1, PPT2, SLC45A2, POFUT1, LY6G6C, CROT, IPO4, NRXN3, IL17RD, ALK, KCNK10, STAU2, NHLRC3, HMGCLL1, ABCC9, IGSF10, CFAP206, KIAA1217, NGLY1, BMPER, SERINC5, HELZ2, ZNF708, IGFLR1, ERCC2, DTHD1, CDKL4, OTOP3, POM121L2, COL15A1, SMCR8, PCLO, GPC5, ZC3H11A, GPR176, LRP1B, SV2B, SIPA1L3, BEST3, CYP3A5, MANBA, NR3C2, HEATR1, PSKH2, PDE1A, LPP, DCC, ADGRA1, SORCS3, TYRO3, PLCG2, CAMTA1, GMPR2, LAMP5, SCAMP3, IPO8, MROH6, PGP, TMEM38B, RREB1, CNTNAP2, SPNS2, SMAD9, CTNND2, CDK6, SDC3, SARDH, PGBD1, ABCB6, ZNF350, SNRNP25, EIF1B, ASAH1, NEIL3, NUGGC, NOTCH4, ENTPD7, EDNRB, KSR1, ST3GAL3, PFKP, PITRM1, ATPAF2, NHERF2, C8A, PCDH9, ADGRL2, SIK3, DPYD, CLEC4F, PLA2G4D, ASCL3, OR5H15, PLCXD2, EFHB, GIMAP6, XIRP2, EMILIN2, SLC25A21, AKT1S1, PDE4DIP, SV2C, ZNF596, MYH13, FSTL5, CFDP1, TSPAN9, RBBP6, CNTN2, SOX5, ANK3, WWTR1, DOCK9, NOLC1, ZIM2, LMNB1, SPIB, PLCB1, DLGAP1, TUSC3, SGSM1, TMEM132A, HECW1, FBXO41, C3orf70, KCNQ1, PTPRU, DNAH1, TPSD1, CCNG1, TET1, VAV2, NARS1, PLXNA2, ATG2A, DSCAML1, IREB2, C15orf40, ABCF1, SLC36A2, ATF6, TNFRSF10C, DENND4C, FARP1, MYO1G, CCR3, SACK1G, EIF3A, ANO6, HEMK2, MYO16, SIGLEC9, POLK, HNRNPH1, SDCBP2, FBN2, CP, KCNJ6, EGFL8, PPP2R2B, WDR76, ASB16, ECPAS, EIF5B, AGBL4, GSG1L, NME7, SLC10A2, MANEAL, EPHA4, PDE4B, FRMD6, CSTPP1, WDFY4, TRIM40, UBE2O, GAS7, NWD2, CSPG4, ATN1, SLC8A1, ACTR1B, CDKAL1, TENM3, PTPRB, MORC1, JARID2, NUP62, HBB, TAF12, MUC16, SPTBN5, DNAJA4, PTPRG, HOXB7, VWF, ABCA4, GJB7, KDELR3, ANKRD11, SLC2A5, CYP39A1, MSH5, KIRREL3, ELAPOR1, SLC38A1, BOK, HOXD1, SLC25A28, AGPAT1, PSORS1C1, GRM5, PTPRF, ZNRF3, EBF2, PHACTR1, ANKRD31, BTN2A1, DMRT1, PTPN23, SMCO2, SPATA31E1, LHFPL6, LY6G5B, RRP8, SGCG, PPARA, RPTOR, SAXO1, IQCE, DAGLB, MED20, PIEZO2, GORAB, MYBPC2, HK2, CCDC169, MICAL2, MALT1, SETBP1, HAUS3, HSPA12B, PTGES3, PAK5, PNPLA8, ASPRV1, ARHGAP22, RBFOX1, SLC52A3, MACO1, COL14A1, AFMID, TBC1D5, AHCYL2, PTPRQ, C2CD2, AHNAK, MC5R, ARTN, OAS3, MARVELD3, OR10A7, CLIC1, TNRC6A, AUTS2, FBXW12, SBK2, CPM, NUP188, ZNF577, FARSA, MDC1, SAPCD1, NMBR, TNFSF13B, LY86, PLXNA4, NCAM1, LEPROT, TCOF1, SLC24A5, LIPI, COL9A2, QTGAL, SOAT1, SZT2, ITGAE, GTF2H4, AP2B1, BTN2A2, GDPGP1, DCBLD2, TRPM3, TRPM1, ZCWPW1, LRRC43, FKBP1A, USP16, CCDC178, CPZ, DPP6, VASP, PTK2, ACER3, KCND2, SPTB, PTPRH, TSHZ2, SRGAP3, MROH9, LEPR, EGLN1, NLRP11, EYS, MAPK15, EPS8L2, ZNF385B, BRAT1, FAM135B, KCNMB4, SLC7A14, PTGDR, SCAPER, SLCO1A2, PRKCQ, DPH2, GREB1, TENT2, POLR1H, ARID2, MRPS24, TEX10, PHLDB2, ARHGEF7, TNKS, GALNTL6, MYRIP, SCRIB, IL12RB2, URGCP-MRPS24, TOM1, POSTN, SMAD3, PRKD2, SLC51A, GABBR1, OR2AG1, CCDC169-SOHLH2, EPHB1, RGS6, TRPM7, HELZ, UNC5C, TM4SF19, COL4A3, TRIM15, ROBO1, GAK, FAM241B, HSD17B6, LRIT3, KALRN, ASTN2, PLA2R1, ERAP1, PHYHD1, SCNN1D, STRIP2, HHIP, SGMS1, DAB1, PLA2G4B, MICA, ADH1C, SLC22A24, TNR, CACNA1D, ENGASE, KCNJ4, IHO1, BSPRY, SYT6, ANXA4, IL4I1, FGF14, TAP1, GRIA1, SCN3B, VCL, HLA-DRA, UGGT1, PUS10, FRMD8, KAT5, DNAAF5, SEMA4B, CBX8, DOCK8, RYR2, POU5F1, NEDD4L, ARRDC2, PLA2G4E, CREB3L4, FN3KRP, DKK3, APOB, DPH6, NELL1, ATP1A4, IQCJ-SCHIP1, ZNF24, CARD8, SCAF1, ATP6V0A1, CRYM, MAP10, GREM2, H1-5, TLK1, SPMAP2, CAMK2G, ZACN, CR1, PCSK7, C6orf15, CCDC180, PLEKHM2, LDB2, SLCO1B1, INTS11, SPOCD1, SORL1, APBA1, ATP1B3, HCK, AKR1C3, MTHFD1L, DPYSL3, TMEM50A, BTBD9, DHX16, CELF2, SEMA3A, GPR180, PRPF19, PIK3R3, GALNT7, SRSF8, LETM2, CTNNA2, PRDM15, AOAH, NUP88, NIPA2, E2F1, ZFPM2, KPNA7, JMJD7-PLA2G4B, ANKS1B, MKRN1, SLC10A6, MS4A12, ADGRL3, BHLHE40, TAF8, KRT3, RANBP17, RCL1, PLA2G3, FUT8, PFKM, COL25A1, PNPLA1, SLC9A2, SLC19A2, HDAC4, PDE7B, ADGRV1, PEG3, MFAP3, PHGDH, DGKB, KIF16B, DNAH10, PIK3C2B, NWD1, OTUD1, SEMA6D, PFKFB3, IL33, SERINC2, DUSP5, LYST, PITPNM3, SLC26A9, HSPA1A, MGA, WIF1, MUC21, PCF11, SLIT3, DCUN1D4, XYLT1, SLC38A9, OR56A3, HMGB4, EXTL1, TRIM10, SEC14L5, ICOSLG, ABCC12, CFAP73, AKNA, SCAF11, IL18RAP, ABI3BP, NEK5, GRAMD2B, SLC7A13, VARS1, ZNF718, SMARCA4, ANXA3, FLG2, PTPRT, LRRTM4, NTM, ARPC1A, GRIP1, HLA-F, ZBTB40, ABCB1, BCL11B, PHF14, CFB, CALML5, ZNF610, DOP1B, VARS2, IPCEF1, ZNF277, CSMD1, JAM2, PLPP3, TENM2, RGS9BP, RGL2, ARHGAP28, FAM174A, ATF6B, DDR1, MAMSTR, OMA1, POU6F2, GREM1, TDRD6, SLC7A11, FNDC3B, SLC27A2, HCLS1, GATD1, PADI1, MTUS1, TNXB, HDHD5, DERA, PLCZ1, DVL2, JAZF1, LY6G6F, SYNPR, PRRC2C, PAFAH1B2, FRAS1, TIGD7, CASR, GGA3, ITGA8, CCR5, ITPR1, MCC, GALNTL5, PLD5, SULF1, HLA-C, ALDH5A1, RPRD2, BPIFB3, MTHFD2, PKP1, ZCCHC7, TBCD, TRAM1, AGPAT3, ABCC2, CPNE4, TEX36, TP63, IVD, THBS2, LMBR1, H1-7, ATP8B4, PPARGC1B, NOS1AP, TDRD5, TMEM132D, ADAMTS12, VWA7, FOXP1, SHARPIN, XIRP1, AGMO, RARB, AADACL3, SHISA6, KIF7, RETREG2, ANKRA2, DCTN1, OR5T3, DAG1, RSRP1, CARS1, MUCL3, MAP3K7CL, TTC12, B4GALNT3, EPB41L4A, COL23A1, SDCCAG8, SOHLH2, KLHL32, TRIM66, NT5DC3, CIP2A, PRRX1, CSGALNACT1, CFAP77, CPTP, RALGAPA2, GORASP2, CRTC1, SUN5, ATRAID, CUEDC1, RCN3, MAPKBP1, APC2, DNAH5, DENND5A
Column: srep32513-s2.xls-Supplementary_Table_S3-Unnamed_3
Caption: Supplementary Tables S2-s3

Genes (945): GLRX2, PTPRQ, LRBA, CAMK2D, MPIG6B, FRMD4A, BMPR1B, NKAIN3, CSRNP3, SAMD9, ABCG2, CACNA1C, COXFA4, CSMD1, PACSIN1, FAT4, MCCD1, SEMA3A, MEGF11, GDF1, SAPCD1, NR2C2, PLCB1, ARMH3, FHIT, NPW, DDR1, ATPAF1, CRISPLD2, ZCWPW1, SNX30, GOLGA3, UBASH3B, TCERG1L, EEFSEC, GATAD1, CLSTN2, ERBB4, LIG1, MAN1C1, TENM2, AP4E1, BAIAP2L1, AMT, C1QTNF3, DIPK1C, LRRC43, CACNB2, CHD1, TMEM132A, GAS6, PTGDR, ZCCHC8, GAS7, C2CD2L, PRMT8, MS4A2, PRICKLE2, SLC27A2, HAUS3, ZNF708, STK10, CCR7, ALK, RBBP6, MUC22, SLC22A16, ZNF804B, OPRM1, CTTNBP2, ARHGEF37, KLHL29, HIVEP1, ATG2A, KRT4, MUCL3, SOX5, S100PBP, FRY, PTGES3, CD300LB, ECM1, ZNF143, ABCF1, ZSCAN30, TAF1C, CD177, NECAB2, MAML2, GJB7, MACO1, AMPH, TSHZ2, DARS1, ABCC9, CELSR3, CEP290, NTM, VWC2, ALMS1, TGFBRAP1, KIF18A, PAK5, HLA-DPB1, BTBD8, ASXL2, PIP4K2A, NEO1, AFMID, GPNMB, CFHR2, RAD52, DNM3, USP8, RPGRIP1, TPK1, GALNTL5, ADAMTS3, C6orf15, TRIM31, MSH5, PALMD, PIBF1, RTKN2, ZNF596, APP, GABBR1, PDE3A, THRB, PCDH15, LMNB1, PDE1C, ZNF718, DNAI2, AZGP1, LETM2, CRMP1, RREB1, H2AC12, ITPR1, CD6, FGF12, SLC12A1, OR56A3, NAGK, ICE2, TADA2A, NUP62, SLIT2, FAM114A1, ITGB3, CAMTA1, IRF2, GPR15LG, HOXB7, PHACTR1, AOAH, CDK10, VPS13A, PRKAR1B, SNX29, PADI1, SLC9A1, FGF14, LY6G6C, PEX5L, DAB1, ALDH3A2, STON1, GFUS, SPMAP2, POLR1H, GLP1R, GPIHBP1, ZNF14, CEP44, MED20, LIMA1, STON1-GTF2A1L, RFX3, FLRT2, GFRAL, WIF1, PLPP4, SRGAP1, PDE2A, PHYHD1, R3HDM1, EDIL3, CRHR1, TMEM50A, MEGF6, AGBL1, VEGFC, LRRC3C, EYS, MCEE, HDHD5, PKIA, COX16, HERC2, SPTBN5, FANCF, ZSCAN31, EXOC6B, FBXL17, ANK3, TRIM40, SLC28A1, MCM3AP, OR5V1, SYNPR, CPXM2, MACROD2, HSPA1L, CDH23, SGCZ, PKMYT1, NUP188, CCND3, PAPPA, PPP3R1, DLGAP1, SREBF2, EMILIN2, MTRFR, KDM3B, GABRP, ATP2B4, HYDIN, FLOT1, TRAF3, EPB41L4A, KCND2, MS4A12, WDR59, SMAD3, PRIM1, ANXA3, AREL1, SHC2, ERAP1, NRM, TTC17, DNER, DNAI4, GGA3, ELMO1, COL2A1, DENND5B, GRIK4, FOXK1, C22orf39, TNFRSF10C, F10, ZNF544, BTN2A2, RPRD2, SERPINB11, ZMAT4, CCDC178, ECPAS, SEMA6A, TRPM3, BBS9, USP16, CYP39A1, UBE2D3, HLA-DRA, APOL4, ALCAM, PDE7B, NCAPD2, CPAMD8, CUBN, CRYL1, PTGER2, MANBA, DOP1B, CACNA2D1, RNF213, PPP1R18, STRBP, PTGIS, IFRD1, FNDC3B, UST, IGF1R, DERA, OR1N2, TCP11L2, ERC2, SCAPER, PHF14, SORL1, TTLL12, POLD1, CFAP46, DNAAF1, RAB28, ABCC4, HLA-DQA1, MYBPC2, RSRP1, POM121L2, ZNF319, CFB, SCN4A, IL5RA, CARMIL1, FBXW12, OR7A10, SCUBE1, GABBR2, PITPNM3, ACSS3, SAXO1, TMEM132C, PPFIA2, TRNT1, CRACD, NGF, WFS1, MAN2A2, ZC2HC1B, RGS3, TVP23A, TSPAN9, PYCR3, INS-IGF2, ACOT7, PDE4D, MAPKAPK2, PPARA, LY6G6F, SELENOO, OTUD1, H1-5, CRBN, PGBD1, TNFSF13B, HIPK2, ABCC8, EFCAB13, NUP88, MCTP1, PTPRG, DMRT1, RESP18, GPATCH2, SETD4, FBXL6, PLXNA2, TMPRSS12, ARPP21, GRIP1, GRAP2, OR2Y1, TMTC3, LYLDT1, DDO, THSD7A, MCTP2, TK1, WDR4, PRR5, WIPI1, EXOC2, DNAJA4, TUSC3, PAIP2B, MAPK15, MAP3K14, AKAP13, GDPGP1, LPIN3, MCM3, SORCS2, AKAP11, NCKAP5, WWTR1, NFKBIL1, SNX15, PPT2, FRRS1, RGS9BP, ARHGAP44, MKLN1, ALDH4A1, SLC38A1, ZFPL1, ICA1, MKI67, ACBD4, DGUOK, KIF26B, AIFM3, TACR1, RSU1, CHMP7, PSORS1C1, BMPER, KIF21A, EVC2, PFKFB3, NELFE, NRF1, SLCO1B1, HTR5A, PTPDC1, ITGB1BP1, CEP135, NR5A2, MDGA1, PDE5A, ADAMTS17, CAB39L, SSC5D, SENP1, CR1, KANK2, LCT, GPM6A, HBB, ZNF397, FANCE, ZSCAN25, CLRN3, JAZF1, AKAP8L, RIPOR3, SLC7A8, COL6A3, PADI3, TFEB, LMBR1, SLC7A14, TAPBPL, SEPSECS, HSPA1A, PRRX2, TNFRSF13B, BBX, ZFP90, H6PD, RICTOR, AGPAT1, ZBED6, KIAA1217, SPATA13, LRP1B, MYLK, MYCBPAP, KIAA0825, ARHGAP27, NRXN3, ADAMTS15, OR2H2, LEPR, PUS10, WNK2, COL8A1, PSD3, PSORS1C2, MBOAT1, MCPH1, MYH13, SH3RF1, MTSS1, PRRC2A, COPG1, SNRNP25, SLFN11, TMEM132D, CYP3A4, ACTR8, SAMD5, RYR3, ARHGAP26, HLA-F, ADGRV1, DCHS2, CNTN5, SH2D3C, RGS6, LSM2, GALNT2, TIPRL, ATP8B4, PLXDC1, BRAT1, BNC2, TSC2, RHOG, ASIC2, USH2A, PTPRH, CCNY, SEC16B, OCA2, ROBO1, ITGB6, C15orf40, TAP1, LGI1, ATF1, LSM6, DAG1, WNK1, PHACTR3, LRP2, SCAF11, CABLES2, VARS2, KPNA7, GARIN1B, SEPTIN9, MAT1A, P2RX7, ARID2, DOK5, SETBP1, DOK6, NTHL1, TRIM26, BCAR3, IMPG1, PLD5, SVEP1, YIPF5, TMEM181, RAB3GAP1, NLRP11, MAPK4, ARFGEF2, NCK2, GRID2, ZRANB2, ADGRE2, CELF2, AKR1C3, MYO5B, PRRC2C, SLC38A8, IDO2, PREX1, GTF2H4, GBP3, AMACR, CAVIN1, PHLDB2, TP63, SORCS3, NKAIN2, ACMSD, PFKM, ABI1, ABR, HLA-DPA1, DOCK1, PTPN23, SUGCT, SLC16A11, PDCD11, CORO7, DNAAF5, DHX16, BMAL2, HS3ST3A1, CNBP, ACADVL, SDK1, B4GALNT3, CCNT2, SOS1, ARHGEF7, MYO16, PEG3, TPMT, TSBP1, EMC7, EP400, PNPT1, PRR5-ARHGAP8, MDGA2, OR5T3, SFMBT1, NUP85, PTPN5, SAMSN1, HLA-DMB, GPANK1, TAF8, KRT32, MEMO1, CLCN3, SULF2, CYP3A5, BCL11A, ATP6V0A4, ABCC2, NCAM1, ARPC1A, ADARB2, KCNIP4, COLGALT2, GSDMA, FARP1, KIF6, HSD17B6, KIT, HOMER2, PRKCA, PLA2G3, CLIC1, XYLT1, BTN2A1, PLXNA4, HOXC4, MOG, DSCAM, ZNF543, ARHGAP8, RGL2, MMP11, RORA, JAM3, OR10W1, OR10AD1, MAGI2, LEPROT, MPPED1, NHERF2, ASAP2, LARS2, UGGT2, EP300, JPH1, IQCJ-SCHIP1, DDX4, ARHGEF3, CNIH3, TET2, PAX5, HLA-DQA2, CA10, LHPP, TECTA, LY86, B4GALNT4, UBD, SLC9A2, NRP1, ZSCAN5A, C2, COBL, TMX3, CDH13, EHHADH, ATRAID, PRDM5, GTF2A1L, KHDRBS2, NUGGC, CCDC180, PAM16, NEK1, ABCB6, ARRDC1, CAMK2B, ZNF609, BTBD1, SYNE1, RBM18, CLEC4F, BTBD9, EGFL8, FAM13A, DNAH5, CHI3L1, CSNK2B, AFAP1, IL4I1, SUFU, MDC1, VPS8, HLA-DOB, GREB1, SMARCD1, GOLT1B, OR2AG1, APOB, AKAP6, HECW1, HSPA1B, SLC45A2, GRIN2A, TIMELESS, F13A1, PTK2, TRPM7, NOC3L, RAPGEF5, FOXN3, RIOK2, CLIP1, FANCI, FSTL5, SUN1, TEAD3, SLIT3, OR52E6, GFRA1, TEX261, CCDC14, MED12L, ETS1, IPCEF1, TNNI3, TLR3, SLC25A21, CR1L, RESF1, SMARCAD1, CYRIB, UPF1, FAT1, FAM186A, SBF2, FOXP1, EXOC3L4, MAML3, SMYD1, BAG6, CIMIP2A, SLC8A1, SLC35B3, LSS, NAALADL2, PDLIM2, IL27RA, KRTAP5-3, FRZB, SBK2, CFHR4, SLC39A7, ATF6, KLK8, CADM2, SHANK2, DHX38, SPHKAP, CCDC73, NOXO1, TTC28, RGS21, RBFOX3, FGFRL1, TRIM15, ARID1B, ADAMTS16, DPP10, BRD8, ANKRD53, MEA1, CHDH, PPP1R10, NAALAD2, NOTCH4, ATF6B, SMG1, JADE1, B4GALT5, SYN3, SV2B, PCNT, PRPF19, GIMAP8, DTHD1, PTPRO, DCC, MGST2, CYP4F8, PADI4, SYTL3, SEMA4B, TLE4, ZIM2, FRMD3, LY6G5B, CNPPD1, CERS5, ANO2, SLC51A, OR56A5, SLC1A2, NGLY1, P3H2, PAM, CORO7-PAM16, ZNF385B, CDC45, RBM48, C10orf105, IGF2, SPOPL, ATAT1, EFCAB6, RANGAP1, SCNN1A, DENND5A, MAMSTR, KCTD8, PPARD, EXTL1, MRPS7, GAL3ST3, TRIM10, CRTAC1, GRM5, RPTN, FUT8, SEH1L, VWA7, CSMD2, SYNM, ZNF655, SCHIP1, ITGA8, GYPA, PLCE1, OR8S1, NCAPD3, TMEM222, RBFOX1, CTNNA2, SGMS1, CSGALNACT1, KDM1B, GPR179, TDRD6, ADAMTS14, ANKRD31, SIGLEC9, SGSM1, VARS1, SMYD3, PHACTR2, DEK, ITIH4, SCAMP3, GRM1, ZFP64, CFAP77, SMIM43, TMEM266, SLC4A4, XRCC2, DCBLD2, EPS8, TMPRSS4, OXER1, TRIM71, ZC3H11A, SPNS2, SYNJ2BP, CACNA1D, PRKAG2, ABHD16A, TNR, FARSA, SYNJ2BP-COX16, OVGP1, COL13A1, NACA, DOC2B, TUBB, ASAP1, NR1H2, CAPS2, COL22A1, MYO1G, C2CD2, LINGO2, HCLS1, HSPG2, MOB2, ITGBL1, CYP3A7-CYP3A51P, ACOXL, C1orf87, TRAPPC9, MICA, CAMK2G, ST8SIA2, CERT1, CLVS1, GGNBP2, CERS1, DOCK9, SYT9, TOM1, GALM, ARL2, EBF2, KANK1, CYP27A1, CPM, GLDN, NAPSA, WDSUB1, CRYBG2, NWD2, AIP, SLC38A9, LIMD1, VAV2, TNFRSF10B, LPP, TNXB, SPIB, TIPE3, DHX58, CNTNAP2, XKR9, METTL15, SKIC2, CFTR, HSPA12B, IFT43, APBA1, LRPPRC, PDE4B, GPR158, COLEC12, MAP4K3, GOLGA7B, MAP3K7CL, RABGAP1L, PATJ, CYP3A7, FAM81B, ADAMTSL1, SYT1, DPYD
Column: srep32513-s2.xls-Supplementary_Table_S3-Unnamed_4
Caption: Supplementary Tables S2-s3

Genes (1240): NGLY1, WDPCP, ADAM17, SPATS1, LTBP2, RAB3C, MACROD2, PLCB1, CRTC3, C16orf46, AK5, DNAAF10, CCDC180, OPA1, TRIM31, VPS8, GREM2, CHI3L1, CLHC1, SKIC2, HOXB3, SPHK2, LY6G6F, EZR, GABRG3, CILK1, KCNQ2, PANK2, VCL, ZNF354A, GPS2, RUFY4, PRR3, ADGRV1, FAM241B, CYB5R3, SPATA31E1, KCTD16, MYNN, EXOC3L4, STK33, PRKCA, CELSR2, PIK3C2B, EXOC1, TMX3, PHLDB2, CLEC6A, KDM3B, SYTL1, MAMSTR, ITGBL1, MACO1, CR1, DISP1, NPAT, GARIN1B, GALNT14, PGBD1, OR6A2, SNX29, GALNT7, TBX10, APBB2, MICA, DPP6, FBXL17, RITA1, CD55, DKKL1, MAP3K13, WIF1, NUP88, KLK8, MPPED1, MDGA2, LAMA1, BTBD9, ATP8B3, ERGIC1, TTN, ERBB4, MAT1A, PAX5, CFAP73, VWA7, PTPN9, CIAO3, NBAS, MAN2A1, APC2, OR2B2, MYO5C, RIPOR3, RABEP2, PTPRH, P2RX7, STARD13, STIMATE, DAB1, TMEM171, CD6, C22orf39, SMCR8, STK32A, MCOLN2, LDB2, LGALS8, JMJD7-PLA2G4B, CNPPD1, HEATR6, SNRNP25, AREL1, DNAH12, GALNT10, CRTC1, CD46, NUP42, EGFL8, ATP10B, MEIOC, DCC, BTBD8, TRAF3, NAT8, NUP62, NRG3, GPR35, SRSF8, NOLC1, DAGLB, EYS, ARHGEF37, CAPN9, GOLT1B, MARVELD3, FCRL1, ZNF644, RGL2, ATP6V0D2, F10, LTBP1, FILIP1L, SERPINA4, CDH18, NKTR, PPP2R2C, CFDP1, LRRK2, MACF1, JAZF1, BTBD1, CTSB, FAT1, ELMO1, TXLNB, KCNQ5, NUDT13, SSC5D, NKAIN2, OR2AG1, ZFPM2, ITPR2, PSORS1C2, SPATA13, TMEM79, NAT2, CIZ1, TSHZ2, RP1L1, SMAD9, NRM, PTPRM, NOC3L, MANEAL, AGO2, CLEC4F, VPS9D1, PLA2G4B, ANK3, SHISA6, IMPG1, EP400, MYO16, SLC5A10, CPA3, HDHD5, OR9Q1, EFCAB6, TMCC3, C8A, ABCC2, SCAF11, LIMD1, SOCS4, GABBR1, IL5RA, PRDM11, COL4A2, ARHGAP32, MGMT, GORASP2, MS4A2, NENF, GCLM, IL4I1, KCNN1, PRRC2C, SPOUT1, SGO2, NRG1, FLRT2, DENND2A, ATP6V1G1, IGSF10, SLC45A2, CFHR4, ITGB3, PLXNA4, VWF, C11orf24, UBAC2, PPP1R9A, GLRX2, TRPV6, PTK2, C15orf40, GSG1L, RNLS, PLCH2, AGXT, CYP1A2, NAALAD2, KCND2, YTHDC2, CADPS, C1orf87, HCK, CAMTA1, LRCH3, IMPACT, CSNK2B, SLC10A2, GCKR, SLC22A16, GCNT4, PTPRQ, TEKT5, SMARCA4, RAB8B, NACA, ZNF804B, PLD5, COPG1, GLI3, MPDZ, JAK2, ARHGAP44, DCAF11, SLC12A7, GRAP2, CD300LB, FGF14, RBFA, TENT2, ZSCAN25, ANKS1B, LRP5, GSN, SMG1, AKAP6, EBF2, SLF2, ITIH2, PDE1C, CADM2, MTG1, FBP1, TBATA, MSH5, DOP1B, LPP, PEX12, UBR3, SPNS1, C2orf42, SCN10A, PHACTR1, PLD4, ADCY10, POLD1, IZUMO1R, TSPAN10, B3GNT4, C12orf56, POLG, PKHD1, STAB1, POFUT1, ARSG, GARIN5A, SEPTIN9, TAPBPL, ITGA8, GREB1, ZNF132, PHYHD1, FANCE, CNTNAP2, SLC7A14, AMZ2, NLRP5, STK11IP, RNF157, GBP2, DPYSL3, C2CD2, NAAA, ATF6, LIMS2, NSMCE1, FAM3C, ARHGAP27, PADI3, ENDOD1, CYP39A1, RAI14, CYP2U1, SLC16A11, AFAP1, DLGAP2, CHODL, ANKRD53, NRG2, HSP90AA1, FNDC3B, FARSA, OR5H15, MPHOSPH8, MEA1, XKR6, AFG2A, ARID2, CCBE1, HEXA, TGFBR3, PTGFRN, NCAPD3, CAMK4, TBC1D16, SLC24A5, LCA5, SORL1, KCNK10, UBLCP1, SLIT3, CIP2A, RIOK2, HOXB5, GALNT16, CCDC18, AGPAT1, PCDH1, FN3KRP, RNF167, SHMT1, TC2N, HELZ2, MC5R, ZNF596, STEAP1B, APBA1, CFAP77, ABCG2, ADAMTS3, SCARF1, OR1L3, HSPG2, ABHD16A, BAG6, MDC1, VSIG10L, NAPSA, LEPROT, PARP10, CALML5, BBS9, LPIN3, SPTB, ADAMTS12, BTN2A2, ETV6, ZNRF4, GRK7, TTC28, REXO2, ROCK2, AADACL3, AHI1, DDOST, ATP10A, SETD1B, SYNPO2, TPCN1, MDGA1, CP, COL6A5, XPO4, EPPK1, PCLO, LGR6, TUSC3, RASA3, RGS6, CAST, PREX1, ACACA, TMEM130, SIGLEC9, UBASH3A, FAM184A, SLC22A24, ZNF283, IDUA, CHST13, SDK2, CABLES1, LDB3, SSU72, CMSS1, REL, PYHIN1, RIPOR2, MAN2A2, AASS, HTR5A, OR5V1, MTSS1, CFAP210, BNC2, CAMSAP1, DHX38, RECK, WFIKKN1, RBBP6, DGKB, CHD2, ADCY1, FLYWCH1, BCAR3, ANKZF1, BCL11B, MOCS2, DDIT3, PPARA, CPM, RNF175, SRFBP1, ZNF85, ZNF655, TBC1D23, TRIM15, RNF125, BACH1, CTIF, CYP3A4, ZSCAN31, MAML3, CCDC141, PHF14, IRF2, AP2B1, FANCA, CACNA1C, DOCK9, LAMP1, OR56A3, TIMD4, MYCBPAP, CCR3, BMAL2, MRPS7, RYR3, VAV2, HIBADH, DPYD, SPEN, PLB1, CDH13, NFKBIL1, KRABD3, SLC25A21, ASCL3, GPR15LG, ZNF276, DOCK6, HROB, LHX4, SLC24A3, SYK, MBOAT1, GLDN, ADGRD1, KLHL29, CD22, C1orf159, TTC17, LINGO2, HMGCR, TRIP11, SOS1, HINT3, APOB, NOTCH2, FHIT, NMRK2, ZNF649, DENND4C, LYLDT1, SH3PXD2A, KCTD1, NCKAP1L, OR8D1, MAP3K14, CDSN, SCARB1, TTLL12, DNAH5, SH3RF1, TSBP1, ITGB5, DERA, RAB28, TCERG1L, ERCC2, CRHR1, SBK2, DUSP5, CORO7-PAM16, TNRC6A, XYLT1, BOK, SELENOO, ACSS3, DNAH10, PANX1, ETAA1, MUC12, OR2AG2, ELAC2, FBXW12, GPM6A, BEST2, MYH13, DPP10, HHIP, TP53BP2, LSAMP, STAT5B, GBGT1, SLC22A5, LRIT3, ATP6V0A4, LBP, CFTR, SFMBT2, CACNB2, DAXX, FAM76A, TLE4, PALLD, SPEG, NTM, SPIB, BSPRY, DSCAML1, FSTL4, RCN3, HEATR1, ZNF143, CHMP7, DCUN1D4, IGHMBP2, ZDHHC21, ZNF559-ZNF177, ST8SIA6, PITPNM3, SYT9, PLA2R1, PSORS1C1, TMPRSS4, ANXA3, CYP3A5, RSRC2, SLC28A3, ITGA2, ANGPT4, ATP8B4, SLC5A9, PDE4B, FAM186A, TMEM50A, SLC27A2, SYT1, SOAT1, PPP1R18, DNAH8, SLFN14, RHCG, OXER1, DNAI2, KATNAL2, UBOX5, RCL1, TNR, VARS2, RUSF1, BCR, SLC7A11, LRRC27, CBX8, MANSC4, THOC7, ASAH1, POU5F1, CSGALNACT1, RHOG, OR11G2, PLA2G3, SLC51A, SPG7, JAM3, OR10W1, PAM, OR5T3, SST, TECTA, SLC35D2, NSUN6, FBXW5, RPS6KA2, CRYBG2, WDR4, IREB2, HSP90B1, HSPA1A, COLEC12, HLA-DQA1, CERT1, CCDC88B, PLAU, ADCYAP1, VASP, SEMA3F, ABCC9, ZSWIM5, PMFBP1, CFB, ARHGEF16, MAP10, CES5A, TMEM70, PKD1L2, ZCCHC8, FOXN3, MROH9, AKR1C3, TRIML2, SSH2, ALPK3, ATAT1, NEB, PPP1R14C, SRD5A2, TMEM240, GALNTL5, TRIM40, KCNU1, LRRN2, SPOCD1, SGMS1, SGCZ, GPR158, OR52E6, CLEC16A, KANK1, FLOT1, CENPM, GALNT18, LRRC43, SBF2, GPANK1, SDCCAG8, MGA, DNAI3, KRT15, B4GALNT4, SLFN12, CLIP1, MUC22, TNXB, PLIN1, PKP2, PTPN13, TUBB, MYO1G, LPO, TNFSF13B, MYBPC2, SUN1, ZNF385B, UNC93A, TONSL, SMTNL2, MAP9, IST1, CLCN3, FHAD1, EFCAB13, SFMBT1, MAN1C1, SLC26A1, TEX261, TOR1AIP2, LY6G6C, CAPZA1, GJB7, MMP9, OR6N1, THUMPD3, WDR90, TMEM132D, GPR155, COL14A1, MICAL2, ABCF1, ARMH3, GAS6, BPIFB3, C10orf105, NEURL4, SPINK5, MEGF11, CUEDC1, KCNA6, UNC5C, ZSWIM1, IL17RD, SLC26A11, PTPRG, CALHM6, FMNL1, GRIP1, SFRP2, CFLAR, GPR179, VPS13B, SIK3, BIRC6, SAMD11, CNTN2, LY6G5B, AUTS2, CDC42BPG, RICTOR, ALS2CL, OSM, PCSK5, ARPC1A, LRRIQ1, KCNH8, AMT, GJB2, CDC42BPA, OR2H2, HLA-DQB1, MED20, THSD7B, NECAB3, EVC, MEMO1, EPB41L4A, PRAC1, TOR1A, NPS, KIAA1217, LSM2, DSG1, ITGAE, PTGER3, PDGFD, ZACN, PSMD6, MKLN1, TRIM22, ZNF577, KLK3, PCSK7, TMTC1, ZSCAN26, C6orf15, DLGAP1, SLC39A7, NBEA, TRAM2, TLK1, FLNB, CLRN3, ZNF407, CRYBB3, DAB2IP, PDE11A, IQCJ-SCHIP1, HDLBP, LCT, PXDNL, TAP1, SCNN1A, ACP3, MAD1L1, DGAT2, AOAH, FARP1, PLXNA2, ATP1A2, POMGNT2, CREB3L4, PIBF1, ATP2A3, UBD, ELOA2, H2AC12, HLA-DQB2, ARHGAP10, KIF22, SAAL1, CCND3, SPATA31H1, SLC35B3, EMILIN2, COL8A1, LYST, DOK6, SORCS2, AGA, PPP1R12B, PTPRB, ASPRV1, MAGI2, SRGAP1, PTPN23, TTLL2, WWOX, ACBD6, FKTN, NT5DC3, LARS2, MTMR12, NUP85, TMEM245, H1-5, TRIM66, APOA5, PRG4, SAXO1, FOXJ3, FAM222B, COL1A1, ERCC3, DNAH17, ERN1, PPP3R1, NRXN3, PRRC2A, IDO2, RBM19, TRIO, TUBAL3, MYOM1, HLA-DQA2, CORO7, HIVEP3, STAG1, PRPF19, C2, PRKCB, PDE1A, AP1B1, GOLGA3, DLC1, COL19A1, TBL1XR1, KCP, SCHIP1, ALK, PNO1, TENM4, ACAN, CCHCR1, PCDHB16, TECPR1, UBE2G2, MAML2, RYR2, MS4A12, PCNX3, ROBO1, MLKL, TOM1, NUDT19, POM121L2, POSTN, PFKFB3, PNPT1, AXDND1, NOS1AP, CNTN4, HDAC4, SLC5A2, PCK1, MCCD1, PDE7B, ZNF559, DEK, HLA-DRA, PCDH9, FBXL6, SMYD3, PCCA, TNFRSF21, TRPM1, LIPI, MRPL53, DRD1, KIF7, DNAAF1, KIF16B, TSC2, RMND1, CACNG2, TMEM150B, TRIM10, ADAMTS5, OXGR1, OR10AD1, NSUN2, PSMA4, ZNF708, FSTL5, ZFP64, TACR1, SUCNR1, ALKBH5, PTGES3, PRIM1, ZNF350, DHX16, NLRP11, RERGL, CSPG4, FBXO42, HDAC9, ABR, PLPP2, GYPA, ERC2, ALMS1, OSBPL5, CA1, GFRAL, ZBTB40, GEMIN5, MUCL3, EFEMP2, AKNA, H1-7, PRDM1, PFKP, PAAF1, TPP2, DSCAM, MICAL3, SPTBN5, CHST9, WWTR1, NR2C2, ITPR1, SH3TC2, TDRD1, C3orf49, PPP3CA, PIEZO2, COL4A4, MSH4, HSPA12B, HELZ, HOXB7, ITIH4, PIWIL2, BMPER, ULK1, PEPD, ACOXL, CHTF18, CAVIN1, TRPM7, HMGCLL1, RARB, SYTL3, HLA-F, PNN, OR8B8, PUS10, OTUD1, MYO15A, FOXP1, ATRAID, PLEKHG2, AKAP7, KCNMA1, RANBP17, STOM, SORCS3, BRAT1, AKAP9, HSPA1L, PADI4, NKAPL, GTF2H4, DNAJC13, MAPRE2, PRRX1, MOXD1, AFMID, SLC12A3, MPIG6B, SPATC1L, PCNX2, JARID2, PCNX1, GRIK2, EGF, AIP, TRIM5, CELF2, CYP3A7-CYP3A51P, TBC1D5, HS3ST3A1, FASN, PRUNE2, ATF6B, NHERF2, SYNJ2BP-COX16, COL13A1, CDH23, SWI5, H2AC17, CEP44, DYNC2I1, WDR1, ATP2B4, IL27RA, KLF5, CYP27A1, CUBN, PPARGC1B, NWD2, NUDT16L1, STIMATE-MUSTN1, MAP1B, LRP4, ERP29, IL12B, FAF1, PYY, INPP5F, SAMD5, VARS1, GGA3, FAR2, FAM135B, TFEB, PLCG2, MTARC1, CCDC178, BHLHE40, OPCML, DNAJC17, USP34, TP63, COL6A3, ICE2, DSP, WFS1, GNG2, RAB3GAP1, CACNA2D1, KIZ, NDUFV3, NLRP14, SACK1G, COL25A1, SLC26A9, HSD17B6, PAK1, KLHL32, KCNV2, DNAH7, DDX54, CYRIB, CAPN15, APP, TBC1D22A, POU6F2, RAMP3, SHANK2, CLVS1, IL17REL, CSMD1, FAT4, RPTOR, EXTL1, EP300, PLCE1, NUP188, KIF26B, AHCYL2, MUC17, MAPK15, HDDC2, FRMD8, RBFOX1, RSRP1, ATP5MG, UBTD2, R3HDML, MOB2, DIPK1C, RASAL2, CARS1, DDO, LRPPRC, PIGV, GRM5, METTL5, NLN, ASPM, LRRC55, LSM6, CPTP, MCM3, CABP4, RPRD2, MROH1, E2F1, LACC1, FAM162A, GMDS, MCF2L, SV2B, LRRC4C, PRIMA1, THRA, IQCE, REST, CD44, ANKRD31, NDRG1, ANKRA2, TCOF1, PKP1, CFHR2, INTS4, KPNA7, PML, LLGL2, UBXN6, TMEM132A, EBF1, LEPR, LEF1, QSOX2, DDR1, TDRD6, LYPD3, DNAJA4, NOTCH3, CRACD, DCBLD2, RALYL, NOTCH4, DNAH1, FNDC1, MLLT3, CD19, ESR2, USP8, RESF1, ALDH3B2, XIRP1, CR1L, ARFGEF2, FRMD3, ITIH3, NPC2, TRIM9, NR3C2, TNFRSF10B, THRB, ZNF311, SLIT2, EPN2, ZNF836, HERC2, KCNMB4, TOX3, SCAMP3, ZCWPW1, SPTA1, DMRT1, LRP1B, LRP2, NRF1, JADE1, CNTN5, ASIC2, CDC45, ARHGAP40, SCAPER, NDOR1, PPP1R10, TENM2, HBB, DNM3, LMBR1, ERAP1, GSDMC, FOXN4, CERS6, GRIA1
Column: srep32513-s2.xls-Supplementary_Table_S3-Unnamed_5
Caption: Supplementary Tables S2-s3

Paper: PMC5007512 (part 2 of 3)
